Paper: PMC11184912
Gene lists read by software from the paper's tables and supplementary files (Rummagene). Names were converted to human gene symbols, whatever the organism studied; row order is not kept.

Column: Table1.DOCX-3-Gene_Name
Genes (14): AKAP12, COL18A1, COL4A1, DPYSL2, EWSR1, FBN1, LAMA2, MCM4, MFAP2, PHGDH, S100A4, SLC4A1, TGFB1I1, UQCRC2

Column: Table1.DOCX-4-Gene_Name
Genes (17): ATP5IF1, ATP6V1G1, CD99, COL4A2, CRISP3, EML4, EWSR1, H1-0, HGD, OLFML3, PSME3, RBBP4, RRM1, SNTB2, TMSB4X, UQCRC2, XPNPEP1

Column: Table1.DOCX-5-Gene_Name
Genes (9): CAMP, CREM, HP1BP3, MACROH2A1, NDUFS3, PEBP1, PNP, SARS1, SRRT

Column: Table1.DOCX-6-Gene_Name
Genes (12): ARHGDIB, ATP1B3, CDC42BPA, EWSR1, HK1, LAMB1, NAMPT, NID1, PDLIM1, SAFB, SH3BGRL3, SOD2
